Paper: PMC5400231 (part 2 of 2)
Gene lists read by software from the paper's tables and supplementary files (Rummagene). Names were converted to human gene symbols, whatever the organism studied; row order is not kept.

Column: pone.0173944.s003.xlsx-PD-relevant_genes_n_1000-Ensembl
Genes (969): TAC1, NBR1, NLGN4X, IL11RA, IGF2R, PCNP, SPTBN2, NRXN3, ACAD8, CAB39L, PDHB, IST1, EPX, CASP1, MRPS7, TBCB, MAGED1, TOR1A, SAFB2, GABBR2, CACNA1C, GRK4, SLC25A6, EYA1, ACVR2A, NEFH, PRDX1, KYNU, EIF4E, RNASEH1, DZIP3, AGMAT, AASS, RNF144A, ECHDC3, GGH, ISOC1, HERPUD1, CAD, YME1L1, APP, CAMK2B, EZR, MINPP1, LARGE1, PLAC8, ATP7A, MPPE1, PDE5A, HMGB2, SPTAN1, OGDH, SPR, LCT, MRTO4, NDRG1, OPTN, DNM2, GFAP, DFFA, PAFAH1B1, UBAP2L, RNF123, PKLR, ATP6V1B2, BAD, TBCK, TSTD2, ABLIM3, NOLC1, MARK4, SYT11, TENT5B, GUCY1B1, BRIP1, FYN, NUDT5, CABP1, PLPP3, HFE, HNRNPDL, PSMA5, BASP1, ACTB, YARS1, BBS1, PRKCSH, SMUG1, NFKB2, ASCL2, ARSA, EIF3A, BDKRB2, FBXO25, RPS15A, MARCHF8, TYW2, EPB41L3, ATP7B, MRPL4, EPHX2, COX16, TARS1, FOXO3, ADCY6, CTH, ADAR, PPEF1, HELQ, RAI1, EDNRB, MCOLN1, CTSD, CENPC, PCK1, UBE2L6, PLA2G2F, HSPH1, GPR37, RAB7A, S100B, GABARAPL2, EIF4G3, BPNT1, CDC42, VAPB, GCKR, SIPA1L1, KCNAB2, DDX1, DIRAS2, SREBF1, PHKB, MAP6, MDH2, DPAGT1, KIF13B, CDC25A, EIF4EBP2, FHL1, LIPI, EP300, UBB, CRIPT, TESK2, DLG3, EIF3J, ANGPTL8, GSPT2, SUMF2, CELF6, SEMA4G, DIABLO, ALDOA, HK1, PNLIPRP1, ABCC2, ARG1, SETX, AKR1C2, ALK, PFDN4, TSHR, SARS2, VSTM2L, NDUFAF4, UBE2G1, ATXN2L, GRIN3A, ANXA5, HDHD3, RBM23, TMOD3, UCP3, ASCC3, DLGAP1, DMD, GUSB, NIPBL, USP9Y, PNO1, BIRC3, GLOD4, CALM1, TCTA, PPP1R12A, CDK5, NT5C, UBL4A, PPM1B, NPHS1, ATP2A2, CASP3, PPM1H, UBA1, APRT, UPF2, SKP1, KCNQ2, PDE3B, MTHFD1, UBL7, CASP6, HSPA5, ELAC2, PAPSS2, MGLL, MRPL24, UMPS, VHL, HMOX1, FLNA, VEZT, GRB2, AZU1, AFMID, ADCY7, PHKG1, CTSB, NEFM, RANBP10, RGS3, PAN2, GRIN3B, ITGB1BP2, GLUD1, AANAT, CTDP1, EIF4A1, MRE11, NUP155, MSMO1, USP46, IDH1, FMR1, GLA, TRO, ACOT13, PPEF2, RNGTT, KCNJ4, LSG1, ERBB4, KCNN2, C11orf58, PSEN1, INPP4A, BPGM, MYO18A, ALS2, BTBD3, PLA2G2D, MTTP, H6PD, RABGEF1, RNF41, PPFIBP1, GAPDH, VCP, MC2R, KCNA5, NTRK1, FZD4, UGDH, SNU13, EIF1AX, CYCS, RNF40, IDH3A, SLC1A3, PKD1, SNCAIP, HPD, SIX5, DHTKD1, BCKDHB, CLASP2, OAZ1, LAPTM4A, SUGP2, RNF6, MAP1LC3A, HSD11B1, PEPD, ACOT7, ENTPD6, IDUA, PKN1, SNX3, ADCY8, PYGM, MOGS, DMGDH, SLC27A2, GRM5, UCP2, FLNB, CALM2, SDHB, SUGT1, DNASE2, MEAK7, PLS3, NLGN3, KRI1, CPS1, EIF1AY, SNRPN, MAP4K3, TPI1, PCYT1A, PTEN, PPP1R3A, USP7, SMG6, STRN3, ATRNL1, RPL31, NSF, ACLY, DNMT3B, TTN, QDPR, LCP1, CASKIN1, NDUFV1, LZTS1, ADH1B, PDCD4, MIOS, GOT2, MYO9B, PLPP2, SEPTIN4, C1S, LARS2, PGM1, ECHS1, RANGAP1, CPVL, TDP1, MYL6, CORO2B, SEC24A, HIBCH, SAMHD1, DSP, WDR44, HAL, ATP6V1D, ACOX1, MID1IP1, MGST3, ERCC2, DNAJB2, DHRS4, HNF4A, AAR2, ADD2, PGM3, GM2A, ATP5PB, G6PC1, EIF2B4, FBXW2, BLOC1S5, FTCD, UPF1, ALDOB, TXNDC12, TUBB2B, FBH1, GDA, STUB1, RAB26, MRPL57, ATRX, RCN1, EIF4G2, ASAH1, ATN1, PGLYRP4, MPG, VAPA, EIF4B, TPP1, ZNF804A, BTF3, MAP2K5, RO60, SACS, CASP7, EPB41, ENTPD4, F11, FAIM2, TOMM34, SPAST, TP53, CRYZ, KCNJ12, SEC16A, APOD, EIF4ENIF1, CBS, PPP6C, CTSZ, URI1, NFATC1, PCCB, CDKN2A, MECP2, APOE, DLG4, S100A6, CTDSP2, KLC1, G6PD, GUF1, PHKA1, IQCB1, RGL1, RCN2, FRMPD4, ALDH5A1, SLC17A7, PGAM1, BCAT2, RAD54B, HYAL3, NUDC, CSRNP3, IDH3B, PYGL, YY1AP1, PRNP, MOAP1, DPT, GCA, PPP1R3D, ETFB, PPARG, HAO1, SCRN1, TMOD2, H4C11, NEU3, BKGD, LMO7, ITPKA, AIMP1, LYPLA1, NRDC, SDAD1, VBP1, ISOC2, HTT, MAP2, ZC3H7B, CLIC4, AKAP8L, PDE1A, GCSH, DMTN, TUBA1B, RAD1, STS, FZD7, PLSCR1, WWOX, GLS2, TESK1, ZCCHC13, GMEB2, FGFR3, CYP19A1, HK3, CTNNB1, DCSTAMP, FUCA1, SEL1L3, GMFB, NLGN1, MPO, MTMR14, ARSL, GABBR1, GRIN2A, INPP5A, ETNK2, MYH9, DYNC1I1, GLRA2, AHSA1, NIT1, FBXW7, PSEN2, CIRBP, DLG1, CORO1C, INA, BCOR, CS, API5, AGAP2, PEDS1-UBE2V1, PPCS, TMCC2, TRIM58, TSPO2, SMARCA5, GCHFR, CCNO, MAP1A, ARIH1, GNB5, PFDN6, TPO, ECHDC2, ARL11, KHSRP, DAPK3, DLGAP2, PAFAH1B3, ARNT2, ERCC4, MAPK13, IFIH1, PAH, CPPED1, GCK, F7, FBXL4, MC4R, RTRAF, GPI, HNRNPF, CREBBP, MKNK1, SNCB, MLF1, SNX24, ATP6V1C1, ZGPAT, UGP2, YPEL3, DTD2, GYS1, PRDX2, KIF20B, WDR18, HGD, BIRC7, PABPC1, UBE3A, PTPN3, UBE4B, PRDM1, LY96, TPM2, FRRS1, EGFL6, VCPIP1, MRPS27, PGAM2, PTRH2, MAN2B2, PAFAH1B2, POP7, NLGN2, CACNA1A, CASP8, MAOA, GNGT2, ENPP1, DHRS1, PNPLA3, CTSE, SLC25A5, MAPK8IP1, ADAM23, SEMA4F, PIK3R1, ANKZF1, UBE2E3, TAOK2, ITGB4, HSD17B4, PTPN4, PLP2, ATP2A3, RAPGEF4, KLF11, FBXL5, DCP1B, CACNG2, SCIN, PDHA1, BCAT1, HAAO, NCBP2, FSCN1, ALPP, PPP1R3F, UGT2A3, CALD1, PTGDS, AHCY, KCNQ1, DDO, LDHA, KCNA1, NEU1, SOD1, RLF, G3BP1, PPP2R2B, ENO2, APBA1, GPATCH8, HSD17B6, RAB15, WASHC2C, RNF113A, MC5R, PON1, MAPK9, MYO6, CFL2, TNFAIP3, ARSD, WEE1, DLD, ALB, PAFAH2, MPST, HDLBP, IBA57, NLK, KIF1C, MFSD1, ABCB4, SCAMP1, PADI4, TGFBR2, MUTYH, CYB5A, SMARCA2, KIFAP3, CALM3, OTUD6B, HNRNPC, PPP2R5C, PDCL2, WHRN, AMBP, ACIN1, KCNJ10, NUDT11, DLST, TUBB4B, RALGAPA1, FARS2, GSK3B, TSLIG3B, ASIP, SLC2A4, CHEK2, ZHX2, REG1B, TYR, GAD1, TPD52L1, A2M, PPP3CB, DEAF1, PAIP2, BCAP31, SHMT1, RPH3A, KCNJ2, ATP6V1A, SUPT16H, TMEM91, CYB5R2, NUP62CL, UACA, GUCY1A2, MTERF4, ADH6, APCS, EIF4A2, ATP1A3, CSDE1, NARS1, PIH1D1, FBXO34, ZDHHC23, PLCB1, KCNH2, UXT, TERF2IP, AGL, CLPTM1, WRNIP1, MON1B, PUM1, TAT, H4C8, PDXK, LDHB, LHCGR, SEMA4C, GLRX5, NCALD, PGLS, TRIM37, UGT2B15, PPIA, BAALC, DERL1, UGT2B4, UGT2B7, NF1, HADHB, SMPDL3A, KIF1B, ATXN7, NME4, GSTZ1, CAMTA1, PAIP1, FH, SLC25A13, KIF17, ATP5F1A, TMPRSS3, CYP3A43, BCL2L1, AMT, NGFR, TSC1, PRKCG, GOT1, DPYSL2, TKT, MRPS18B, TRPC4AP, ETF1, BCL2, RPL28, PCM1, RPS19, MDH1, DTD1, SPTSSA, NUMBL, EEF1A1, TST, RPS13, HSPD1, NPC1L1, ITPKB, AASDHPPT, COA4, FBXL3, RIT1, TUBGCP2, PLCE1, WBP4, ATG9A, RRAGA, DOCK4, BAX, PSMA1, RGR, SNTA1, SLK, RPS6KB1, RUVBL2, SERPINE1, NDUFS1, GABRA1, FCHSD2, PYGB, UQCC2, PTPRG, AHNAK, FZD1, TOM1, ARG2, DCPH1, SCARB2, AK2, TFRC, GRK1, STXBP1, STK24, CYP2D6, ATXN1, GLDC, LIN7A, CNRIP1, ATP5F1B, GSPT1, GYS2, FAM117A, RIOK1, FBXL2, CST3, SNRNP200, PTPRC, RPLP1, R3HDM1, CYP11A1, DHX38, MARS1, PSAP, CPB2, POLR1H, TM9SF2, RNF11, ZBTB11, CMPK1, CES2, ALPL, UBE2L3, CTSG, HEXIM2, UBA2, PFDN2, GJB2, WDR12, HARS1, GALC, ANKHD1, DHX58, ZFP36L1, CDC25B, SARDH, ENO1, SLC37A4, BSDC1, SUOX, AHRR, ANKRA2, EIF5, DDX23, TSPYL2, MAP1LC3B, TSFM, ADAMTS13, PITPNB, DROSHA, TTC19, ACTN1, SMOX, UGT2B28, AKR1C4, EIF4EBP1, UBTF, SQSTM1, LYST, SGMS1, ATG3, BTRC, DLX1, MCAT, SELENBP1, RHOC, NUAK1, PCIF1, CCT8, DDX41, TJP2, PARP2, KCNA4, ASGR2, LIN7B, RILPL2, APC, GLS, DDX50, PLSCR3, FAH, ATP2B4, MARK2, GAA, RANBP2, PSMF1, AP2A1, COL17A1, SI, FBXO4, ANK1, GBE1, PLA1A, RHOT2, IQGAP2, SLIT1, STRN, EPOR, RPS21, ATP2B2, ARL8B, SULT2A1, H4C3, UGT1A6, GLB1, ADGRA3, MAP4, LRP1B, KHK, SMAD2, CPOX, AKR1C3, ATP2B1, PAX5, PSTPIP1, PNPT1, KCNAB1, DBT, FKBP4, PFKP, MAT2A, TFR2, CTPS1, POU4F1, BCL2L13, PTS, ATP6V0D1, MAPRE2, LDB3, LCMT1, ALDH4A1, GSTM1, DDB2, NCBP1, ACP6, CLEC4F, BEST1, LYZL1, FDPS, ZHX3, CLNS1A, LYZ, PLCD1, PRTN3, CHD7, UPF3B, AMDHD1, ZNF230, AUH, DDX18, EPHX1, DDX54, GPD1, VAV3, HSD17B2, AQP9, H4C16, DNAJB4, EPM2A, HNRNPH2, OTX2, ITIH4, TUBG2, MCCC2, FSHR

Column: pone.0173944.s003.xlsx-PD-relevant_genes_n_1000-gene_symbol
Genes (995): ZDHHC23, RPL28, DCSTAMP, RNF11, GMFB, CENPC, ATP5PB, YPEL3, FAM117A, RIT1, CYP2D6, IDUA, MRTO4, TST, BAALC, CLIC4, HAO1, ARIH1, TGFBR2, UBE3A, LYZ, CIRBP, RCN2, GM2A, ZNF804A, EIF2B4, GLS, ZFP36L1, SEMA4F, CTSZ, POP7, MARK2, TSLIG3B, BASP1, MRE11, VCPIP1, ENO2, KCNJ10, PLA2G2F, MEAK7, BTBD3, PPP1R3F, SEPTIN4, NIPBL, UBE4B, PAFAH1B2, LYPLA1, DZIP3, PSTPIP1, EIF4ENIF1, PPP2R2B, ADAR, OTUD6B, TXNDC12, NOLC1, LCT, NLK, PPCS, SCIN, CST3, MAP4K3, DDX41, ANK1, TUBA1B, ATRX, GOT1, VCP, AHNAK, SNX3, CASP6, MTERF4, BTRC, PPP6C, ATP2B4, SLC17A7, CASP1, AQP9, ATP6V0D1, NT5C, ETF1, ACP6, APRT, APC, MRPL57, SUGT1, MC5R, ACOX1, BCAP31, SPR, RNF123, DERL1, CORO1C, AHCY, PDHB, ANKRA2, GMEB2, TDP1, PTPRG, NARS1, SLC2A4, ALPP, ITGB4, UGT2B4, DTD2, PCK1, GAA, H4C8, ALS2, INA, SNCAIP, GCSH, RALGAPA1, PYGM, PADI4, LYZL6, EIF5, NPHS1, ATG3, UGT2B7, NLGN2, HPD, DEAF1, RAI1, ACLY, UBL4A, AKAP8L, ADH6, PYGB, IL11RA, KCNJ12, PAFAH1B3, SUPT16H, ACTN1, CLPTM1, KCNA4, ELAC2, BCL2L1, AANAT, ACAD8, APBA1, LMO7, PLCD1, H4C15, EDNRB, S100B, UMPS, NIT1, UPF3B, PDE3B, GABBR2, SLC37A4, NDUFAF4, ECHDC3, LIPI, SI, TOMM34, SYT11, NDUFV1, ALPL, OTX2, IQCB1, LARS2, H4C9, LYST, GJB2, RLF, EIF1AX, PITPNB, CRIPT, KHSRP, F7, CPB2, AGMAT, EIF4EBP2, DDX1, MFSD1, RPS19, EGFL6, BCL2, MAP2K5, APOE, GRIN2A, GRK4, GUCY1B1, GRK1, HLA-DQA1, SLIT1, CRYZ, GLB1, FOXO3, A2M, AIMP1, SUOX, VAPB, ATG9A, BAD, DLG1, IQGAP2, ASCC3, PIH1D1, MIOS, ADCY8, PTEN, ENTPD6, PTPRC, C11orf58, SKP1, DDO, SEL1L3, STRN, HFE, ENO1, CPPED1, DFFA, DHRS4, ATXN1, EIF4G2, CSDE1, MRPS7, NME4, RPS15A, MRPS27, WWOX, IST1, CTSG, PLPP2, EIF4B, KCNH2, BPNT1, USP46, DROSHA, HGD, LHCGR, ETNK2, DYNC1I1, PABPC1, UGT2A3, DMD, LZTS1, KIF1C, PTPN3, HYAL3, FBXL2, IBA57, PDHA1, TMOD3, GAD1, TMPRSS3, HSD17B2, CALM1, SMARCA2, POLR1H, RAD1, EIF4G3, CSRNP3, KLF11, PPP2R5C, FBXL3, GCA, TJP2, ITGB1BP2, INPP5A, ALK, SGMS1, G6PD, GSPT2, GLA, LARGE1, MAN2B2, PGLS, FBXO25, COX16, RPS6KB1, TSPYL2, ATXN7, PCNP, ALB, SLC1A3, ADAMTS13, LCP1, DPYSL2, FLNA, C2, GSPT1, KCNJ2, FKBP4, CELF6, H4C1, HELQ, ARG2, ITPKB, CAMK2B, CLEC4F, MTTP, DOCK4, CPVL, DCP1B, STXBP1, EIF3A, UCP3, ACACA, INPP4A, NDUFS1, UACA, H4C13, PRNP, GUCY1A2, CMPK1, DNAJB4, RAB26, CYB5R2, GNGT2, RHOC, CALM3, KLC1, SUMF2, SETX, DIABLO, PFDN2, IGF2R, TMEM91, CALD1, PLP2, PPFIBP1, BKGD, RPLP1, NGFR, MAPK8IP1, SQSTM1, CPS1, VEZT, MRPL4, PRTN3, DBT, PGM3, PRDX1, DNAJB2, AGAP2, EPM2A, PAFAH2, CTH, KIFAP3, GCHFR, RGS3, MINPP1, TUBGCP2, FRMPD4, UGT1A6, GSTZ1, TAOK2, PSMB3, DDX18, FYN, ABLIM3, PHKB, SUGP2, BAX, RO60, MON1B, PAN2, TYW2, DNMT3B, PDE1A, ARSD, PLCB1, DTD1, IFIH1, MAPK9, ADGRA3, NLGN1, CHD7, SPTSSA, ECHDC2, ACOT13, LRP1B, MCOLN1, ANXA5, PEPD, FUCA1, DHX58, BBS1, MKNK1, TAC1, AMDHD1, GAPDH, IDH1, ALDH4A1, ZGPAT, H6PD, PLS3, UGT2B15, NTRK1, AKR1C3, PPEF2, AUH, PAIP1, TBCB, RNF41, HLA-DPA1, H4C14, MAGED1, ATP6V1C1, ADH1B, CASP3, CDKN2A, FRRS1, STS, TNFAIP3, G3BP1, ENTPD4, NUDT11, SIX5, BSDC1, MYO6, SLC27A2, TUBG2, URI1, RNF40, SMPDL3A, CPOX, NCALD, TESK2, GUSB, MAP1A, MLF1, MAP2, LIN7A, COA4, DDX50, WBP4, HSPH1, CBS, COL17A1, CYP19A1, TTN, TTC19, MYL6, ACOT7, TMOD2, DMGDH, KIF13B, TCTA, PDCL2, GSTM1, ASIP, ZBTB11, CDK5, VBP1, WDR12, ZNF230, SLC25A5, PLA1A, RNGTT, NUDC, ACTB, ADAM23, PTGDS, NF1, TSPO2, PPARG, CTDSP2, ADD2, TPP1, KRI1, RAB15, HNRNPF, C1S, GOT2, FCHSD2, LCMT1, DHX38, PDXK, UBTF, WDR44, AASS, BTF3, PIK3R1, DIRAS2, AP2A1, DDB2, YARS1, PKD1, PAX5, SOD1, PFKP, SMOX, GCKR, FAIM2, SHMT1, TMCC2, ERCC2, SAFB2, PNLIPRP1, VSTM2L, PAIP2, PRICKLE4, NLGN4X, KYNU, SEC16A, TOM1, ISOC1, ALDOB, LSG1, NCOA4, UBE2L3, PGAM1, TFR2, MCAT, PCCB, PRKCG, ATP5F1A, CACNG2, HAAO, CHEK2, GLS2, H4C6, CAD, MTMR14, TRO, TP53, RCN1, AHRR, RANBP10, ATP6V1D, KCNAB2, FZD7, SACS, AK2, RPS13, GFAP, TPM2, PUM1, BEST1, HERPUD1, FZD4, MC4R, CTSD, TRIM58, SPAST, KCNA5, CFL2, NPC1L1, RPH3A, HSD11B1, SNRPN, HNF4A, MYO18A, H4C5, FSHR, MPST, UQCC2, KCNN2, FHL1, UBE2G1, CDC25B, SULT2A1, PDCD4, ATP1A3, R3HDM1, PRDM1, UBE2E3, NEU3, FMR1, KCNQ2, ETFB, MYH9, NSF, TUBB2B, RHOT2, APP, HADHB, HSD17B4, RAD54B, PSAP, TPI1, PSMA1, EZR, DLG3, H4C12, SNCB, MARCKS, HNRNPC, GRIN3A, UCP2, WEE1, SCAMP1, BCAT2, MECP2, UGT2B28, LDB3, EYA1, MYO9B, HMGB2, TSFM, CALM2, TSTD2, BIRC3, RAB7A, BCAT1, GPD1, RPS21, WHRN, SARS2, HK3, BLOC1S5, GRB2, GRIN3B, ZHX3, ATP2B2, PAFAH1B1, PHKA1, CLIC1, TERF2IP, DNASE2, ZCCHC13, ACIN1, ANKZF1, KHK, PLSCR1, GNB5, PLPP3, PRKCSH, TENT5B, CTSB, ACVR2A, AMT, EIF4E, BCKDHB, PFDN6, CTNNB1, NRXN3, MID1IP1, ISOC2, CLASP2, HNRNPH2, ASAH1, LIN7B, FBXO4, KCNA1, PDE5A, MAP1LC3B, DPAGT1, FZD1, TSHR, ATP2B1, SIGLEC5, ALDOA, MAOA, AASDHPPT, REG1B, PSEN2, RNF113A, ABCC2, ATP7A, EP300, HDLBP, PPM1B, PCIF1, NRDC, MGLL, SNTA1, AGL, GRM5, PPP1R3A, LDHA, PCYT1A, MRPL24, ITIH4, NEU1, ITPKA, ERBB4, GSK3B, NEFL, WASHC2C, NFKB2, PGAM2, SDAD1, PCM1, TFRC, CDC42, PTRH2, OAZ1, FBH1, ZNF670, CORO2B, NLGN3, PPM1H, YME1L1, NUDT5, NUP62CL, EPB41L3, BPGM, TESK1, EIF3J, FBXL5, RNF144A, H4C16, GPATCH8, ARG1, OGDH, NUMBL, UBE2L6, FBXW7, SEMA4G, F11, AMBP, PGM1, SPTBN2, H4C4, DCP1A, TAT, HIBCH, SDHB, CREBBP, RANBP2, UBL7, EPHX2, STRN3, STK24, ATRNL1, VAPA, BCL2L13, NUP155, ENPP1, ATP2A2, S100A6, TYR, TBCK, NEFM, TRPC4AP, UGP2, SMG6, FGFR3, SERPINE1, SMUG1, AKR1C4, RPL31, GDA, HSPD1, DSP, MAPRE2, DAPK3, HARS1, RNF6, UXT, TM9SF2, AAR2, DLST, PLCE1, PRDX2, RBM23, UBA2, SEC24A, KIF20B, CS, RGL1, PFDN4, YY1AP1, CASKIN1, CASP7, RNASEH1, MAP4, DLX1, HMOX1, KCNJ4, SARDH, DLGAP1, ARSL, PNO1, STUB1, TARS1, EIF4A2, RRAGA, NFATC1, CES2, CYB5A, WRNIP1, UBA1, GYS1, DCPH1, USP9Y, GABBR1, AFMID, DHRS1, CYCS, G6PC1, MDH2, H4C3, LDHB, WDR18, PPEF1, HEXIM2, API5, ATP5F1B, TSC1, NDRG1, CABP1, CYP3A43, DMTN, GLUD1, MUTYH, DLG4, GABARAPL2, H4C11, ATXN2L, PAH, NCBP1, EPB41, UBB, TOR1A, ATP7B, ECHS1, MOGS, PKN1, MARK4, CYP11A1, MPPE1, ZNF488, RILPL2, ANKHD1, OPTN, PPP1R12A, ATN1, KCNQ1, CCNO, GPR37, EIF4A1, HAL, NEFH, MAT2A, QDPR, RGR, PARP2, IDH3B, DDX54, CASP8, HK1, PAPSS2, FBXL4, HDHD3, HLA-DQA2, PPIA, GLRX5, TPD52L1, CTPS1, FBXO34, APCS, SLC25A13, PSEN1, EIF1AY, ABCB4, BCOR, SELENBP1, CCT8, SCO2, SLC25A6, DHTKD1, GGH, UPF1, GLOD4, SNU13, SPTAN1, CAB39L, GALC, DPT, MARCHF8, ZHX2, PLAC8, RIOK1, PTPN4, MAP6, SNX24, PSMF1, ATP6V1B2, KCNAB1, AHSA1, ADCY6, DLGAP2, PSMA5, GLDC, GUF1, EEF1A1, HSPA5, SCRN1, EPHX1, AKR1C2, GLRA2, KIF1B, FDPS, PEDS1-UBE2V1, DNM2, ATP2A3, FAH, MPO, TKT, MC2R, NCBP2, HNRNPDL, PPP3CB, PON1, MDH1, ASGR2, CAMTA1, HTT, PTS, MGST3, TPO, PHKG1, VHL, H4C2, GBE1, EPOR, FTCD, HSD17B6, VAV3, GABRA1, CLNS1A, RANGAP1, LAPTM4A, EIF4EBP1, SEMA4C, UPF2, RUVBL2, TRIM37, MTHFD1, GYS2, ARL11, KIF17, ANGPTL8, FBXW2, MAP1LC3A, BDKRB2, LY96, PLA2G2D, LYZL1, MCCC2, MRPS18B, CTSE, PYGL, DDX23, MOAP1, ZC3H7B, ADCY7, ERCC4, FSCN1, SAMHD1, PGLYRP4, RABGEF1, PNPLA3, AZU1, DLD, CACNA1A, APOD, MSMO1, FH, PNPT1, EPX, SCARB2, USP7, IDH3A, SREBF1, SIPA1L1, NUAK1, ALDH5A1, BRIP1, SNRNP200, NBR1, ATP6V1A, ASCL2, BIRC7, SMAD2, PPP1R3D, TUBB4B, SLK, GPI, UGDH, PKLR, CDC25A, DDAH2, MPG, FLNB, GCK, CACNA1C, RAPGEF4, RTRAF, ARSA, UBAP2L, ARNT2, SMARCA5, CTDP1, ARL8B, FARS2, POU4F1, CNRIP1, MAPK13

Column: pone.0173944.s003.xlsx-PD-relevant_genes_n_500-Ensembl
Genes (477): PIH1D1, ACAD8, FBXL5, DLGAP2, EIF1AX, GYS1, SREBF1, CCT8, CLIC4, NLGN3, GRK1, GALC, SLC25A5, HSPA5, SPTAN1, IST1, CASP7, MTERF4, PTS, NLGN1, NRDC, MLF1, NIT1, DCP1B, GABBR2, AZU1, GAA, KLC1, TTC19, MSMO1, KIFAP3, ACOT7, PLCE1, SUGP2, POU4F1, TP53, KCNJ4, KCNA1, MYO18A, PAFAH1B1, CORO1C, FBXW7, RIT1, EIF4A1, PLCB1, PEDS1-UBE2V1, GLRA2, MGLL, NFKB2, MEAK7, FDPS, CAD, UXT, UGT1A6, SI, PTPN4, ZBTB11, ATN1, CYB5R2, RCN1, FLNB, HNRNPF, RPH3A, ATG3, OGDH, PTPRC, MTHFD1, SPAST, MARK2, VCP, NUAK1, SPTBN2, SHMT1, VSTM2L, EPB41L3, PAN2, DLST, SKP1, ETFB, CDC42, EIF4A2, PEPD, PPCS, MARK4, SARDH, AGL, STRN3, RAI1, EIF4G2, EPB41, H4C3, APBA1, ASAH1, CFL2, KCNA5, GLA, GPR37, NLK, TNFAIP3, PTPRG, TRO, PYGM, GOT2, CALM2, GUCY1B1, ECHS1, CTSB, UPF2, AHNAK, PDE3B, S100A6, ATP2B1, LIN7B, GMFB, CYCS, S100B, ISOC1, TPP1, WDR12, APOE, DLG1, GRM5, MKNK1, FAH, PPEF1, ATP5F1B, RGL1, GLS, DFFA, DZIP3, KIF20B, HDLBP, HSPH1, ARL8B, GRK4, PPP2R2B, HNF4A, NF1, PSEN1, CTH, PGAM1, FBXW2, NRXN3, G6PD, ITGB4, CLNS1A, CDC25B, DAPK3, CELF6, FLNA, UBE2L6, TTN, PHKG1, HERPUD1, BCL2, RAB26, AHSA1, HNRNPC, SYT11, GRIN3A, BCKDHB, WASHC2C, DCPH1, TPI1, OTX2, PDE1A, F11, PSAP, RLF, DBT, ADH1B, PDE5A, GPATCH8, RPLP1, INPP5A, NCBP2, BAD, ATRX, FBXO34, PRDX1, PDHB, PSEN2, KLF11, TOR1A, IL11RA, BCAP31, SGMS1, EIF4B, WEE1, MYL6, GABBR1, PNPT1, KCNAB2, AMT, ATG9A, CTNNB1, HSPD1, ATP1A3, ALPP, CASP3, GAPDH, MC5R, KCNJ12, SUOX, MC2R, PRDM1, PRNP, PPP6C, GAD1, SAFB2, KIF13B, NARS1, CALM1, NLGN2, MARS1, KIF1B, ATP6V1B2, PKN1, DIABLO, CASP6, VEZT, PCYT1A, ANKHD1, MAP4, STS, TFRC, KCNN2, G6PC1, NUMBL, PGM1, LIPI, ACLY, RAD54B, OTUD6B, PRKCSH, TMEM91, UPF3B, USP9Y, RNF11, REG1B, BBS1, DLD, GUCY1A2, EZR, UBE2E3, PAFAH2, PTEN, SNRNP200, EIF5, ATP2A2, ACTN1, TMCC2, TENT5B, CACNA1A, CSDE1, SLC17A7, PHKB, ATP2B4, RCN2, PTPN3, APC, CALM3, DERL1, ACTB, GCHFR, POP7, GCK, GRB2, NDUFV1, HDHD3, ADH6, PDCL2, SNTA1, NCBP1, TOM1, TARS1, ATXN1, WBP4, HGD, STXBP1, AKR1C4, PITPNB, PAIP2, ACP6, NDRG1, RTRAF, TJP2, BIRC7, USP7, CDK5, NEFH, SETX, CASP1, SUGT1, ZCCHC13, MYO6, ATP2B2, SUPT16H, ATP5F1A, LYPLA1, GLRX5, SLC25A6, SLK, RABGEF1, SNCAIP, MOAP1, EIF4ENIF1, FBXL2, LCP1, FH, RGS3, BIRC3, IQGAP2, KCNAB1, PSMA1, HPD, EIF4E, CRYZ, TPD52L1, PLS3, PFDN4, CASP8, PRKCG, GSPT1, CIRBP, CLEC4F, R3HDM1, AHCY, NUDT5, AIMP1, PFDN6, PPP3CB, TESK1, IDH3A, TCTA, DLG3, GLB1, MAOA, MTMR14, APP, GCA, ALB, RGR, RPL31, TGFBR2, LSG1, ACIN1, VCPIP1, CPVL, SQSTM1, LYST, SNX24, QDPR, BCL2L1, UBE2L3, DOCK4, MCCC2, UBE3A, MOGS, RAD1, ABCC2, GFAP, CTSE, CPOX, SNCB, ADCY6, UBE4B, PAFAH1B3, FAIM2, EIF4EBP1, RPL28, EIF4EBP2, DDX23, TESK2, MPO, BTRC, TAT, MAP2, SPR, GSTM1, CTSD, TM9SF2, IFIH1, HADHB, GSTZ1, ABLIM3, TSFM, MYH9, CS, TBCB, PLPP2, PTGDS, HTT, KCNA4, UBB, RHOT2, EEF1A1, CDC25A, PPEF2, LDHA, PON1, ARNT2, FOXO3, ZC3H7B, SLC1A3, ATP6V0D1, SMUG1, ERBB4, ZNF804A, DSP, ALDOB, STUB1, ANXA5, HAL, MRPS7, EIF1AY, ALS2, KHK, FYN, TPM2, CRIPT, DLG4, TUBB2B, MAPK13, TSC1, ENO2, PDCD4, NSF, ACOT13, H4C11, ALDOA, SACS, MINPP1, PPP2R5C, GUSB, HSD17B4, DNAJB4, AUH, PLA2G2D, ARG1, SEPTIN4, SIX5, SARS2, PDXK, TUBA1B, BLOC1S5, NPHS1, PLA1A, USP46, EIF4G3, PABPC1, DDX41, ASCC3, GRIN3B, FMR1, UBL7, HNRNPH2, SMAD2, DDX1, GSK3B, NEU3, MAPK8IP1, RPS13, MC4R, PAIP1, DPYSL2, UPF1, ISOC2, PDHA1, DNM2, ARSA, NUP155, GOT1, PUM1, PFKP, MPG, RUVBL2

Column: pone.0173944.s003.xlsx-PD-relevant_genes_n_500-gene_symbol
Genes (497): FH, PPP6C, HAL, RAD54B, ACTN1, SUGP2, FBXW2, TP53, CTSB, KLC1, CASP8, CTNNB1, SAFB2, DDAH2, LSG1, TARS1, ACOT13, SLC1A3, TPD52L1, EZR, ACAD8, POU4F1, TM9SF2, PRNP, TESK2, CASP7, QDPR, VSTM2L, STS, SPTBN2, PAFAH1B1, PDXK, H4C12, GALC, PRDM1, PDHB, IL11RA, RIT1, NLGN2, RPS13, DCPH1, ASAH1, NRDC, SNCAIP, DIABLO, MEAK7, PNPT1, STUB1, SIX5, ATG3, MARK2, TAT, RPL28, ZBTB11, SETX, SEPTIN4, HLA-DQA1, H4C11, PTPRG, BLOC1S5, HNRNPH2, UBL7, AHCY, SLK, ACOT7, PON1, INPP5A, MARCKS, DSP, PRICKLE4, GRIN3A, ACLY, WBP4, GSK3B, GLRA2, PLA2G2D, USP9Y, PIH1D1, FLNB, STRN3, TTN, PHKG1, CYCS, F11, MLF1, S100B, DLG4, PGM1, GRM5, TGFBR2, CLIC4, ATG9A, PYGM, DLD, BCAP31, CDC25B, GMFB, UPF2, HDLBP, C2, GLS, CIRBP, GPR37, KCNJ12, ARG1, KCNAB1, NLK, DLG3, NUMBL, ANXA5, EPB41L3, NF1, CTSE, PTS, TMEM91, CDC25A, GPATCH8, ENO2, LIN7B, NCBP2, NEFL, ALB, FDPS, FLNA, SARS2, PDHA1, NRXN3, NARS1, H4C3, H4C13, EIF4G2, SACS, HSPD1, MTMR14, SPR, CALM1, IDH3A, TPI1, ADH1B, GSPT1, AGL, UXT, PPP2R2B, ECHS1, CSDE1, APP, RAI1, KIF1B, KCNAB2, HPD, SMUG1, CASP3, FYN, EPB41, TCTA, PFKP, SREBF1, PTPN3, UGT1A6, GCHFR, VCPIP1, RHOT2, RTRAF, ATP6V0D1, H4C14, EEF1A1, MC5R, ALS2, GYS1, MINPP1, GFAP, PSMB3, PPEF1, USP46, HTT, TSC1, RPH3A, CTH, NPHS1, MYO6, TENT5B, UPF3B, DLG1, UBE2E3, CALM2, DCP1B, CFL2, BCL2, PLPP2, APC, TPM2, CS, DDX23, AHSA1, ISOC2, ATN1, UBE4B, MTERF4, RLF, PDE1A, HNRNPC, ADH6, HNF4A, PTGDS, RPL31, G6PD, MARK4, GUCY1B1, TESK1, ACP6, UBE2L6, MAP2, MGLL, NDUFV1, AZU1, PEDS1-UBE2V1, TOM1, EIF4G3, GCK, ITGB4, PAFAH1B3, IFIH1, EIF4B, PRDX1, BCL2L1, HDHD3, CPVL, PDCL2, EIF1AY, PAN2, DCP1A, PITPNB, MAP4, MAPK13, CASP6, HSPH1, UBE2L3, CALM3, CPOX, ACIN1, FMR1, PKN1, EIF4EBP2, G6PC1, PAIP2, NLGN1, ATP5F1B, NIT1, ABLIM3, REG1B, HSD17B4, GSTZ1, AIMP1, SQSTM1, ZNF670, PABPC1, SMAD2, EIF5, EIF4A1, CLEC4F, SLC25A5, EIF4ENIF1, PPP2R5C, MOGS, GRK4, PLCE1, APBA1, ACACA, FBXW7, ISOC1, ZC3H7B, RAB26, FAIM2, MYH9, GLB1, PHKB, NUDT5, PAIP1, MC4R, ABCC2, TPP1, ARL8B, PSAP, S100A6, PDE3B, CDC42, GAD1, ALPP, EIF4A2, FAH, SYT11, DZIP3, DLGAP2, PTPRC, KCNA4, MPG, PTEN, R3HDM1, MYL6, SNX24, PCYT1A, CRYZ, CAD, USP7, IST1, TUBB2B, KIFAP3, CASP1, ARSA, ATP5F1A, MC2R, GAPDH, PFDN4, TFRC, ASCC3, ATXN1, ZNF804A, ZCCHC13, H4C2, KLF11, DAPK3, DLST, HGD, HLA-DPA1, MKNK1, TJP2, GUCY1A2, RCN2, FBXO34, TOR1A, DBT, SGMS1, HADHB, EIF4E, SUPT16H, H4C1, AHNAK, SNCB, ADCY6, BCKDHB, CLNS1A, HLA-DQA2, MYO18A, WDR12, ATP2B4, PTPN4, MTHFD1, BBS1, ALDOB, STXBP1, GUSB, PRKCG, KCNN2, CTSD, SNRNP200, GOT2, PLA1A, PSEN1, GSTM1, UBB, DNM2, MRPS7, CDK5, MAOA, VEZT, ATP2B1, PPEF2, MCCC2, MSMO1, ALDOA, EIF1AX, GABBR1, FBXL5, APOE, DFFA, DNAJB4, RABGEF1, SLC17A7, KCNA5, SPAST, SLC25A6, VCP, GOT1, GAA, SUGT1, HERPUD1, GLRX5, PEPD, KCNA1, ZNF488, HNRNPF, GRIN3B, LIPI, MPO, BAD, OTX2, OGDH, SKP1, TUBA1B, TRO, CRIPT, KHK, LCP1, RGL1, AKR1C4, DPYSL2, WASHC2C, POP7, RCN1, H4C4, TTC19, SPTAN1, KCNJ4, PPCS, BIRC3, TBCB, UPF1, ATRX, ACTB, KIF20B, SI, BTRC, IQGAP2, BIRC7, FOXO3, FBXL2, TMCC2, PPP3CB, ETFB, SUOX, NUAK1, CORO1C, NEU3, LYPLA1, GLA, NSF, ARNT2, HSPA5, NLGN3, RNF11, AMT, RGR, PDCD4, PAFAH2, LYST, GCA, RAD1, RGS3, ATP2B2, TNFAIP3, LDHA, MOAP1, DOCK4, NUP155, AUH, PRKCSH, PSEN2, WEE1, GABBR2, RPLP1, SARDH, PGAM1, NFKB2, ATP1A3, RUVBL2, DDX1, NCBP1, CCT8, NEFH, PLS3, PUM1, GRB2, MAPK8IP1, NCOA4, PFDN6, CACNA1A, CELF6, UBE3A, SNTA1, ATP6V1B2, ERBB4, DERL1, GRK1, SHMT1, DDX41, EIF4EBP1, PSMA1, ANKHD1, NDRG1, PDE5A, OTUD6B, KIF13B, PLCB1, TSFM, ATP2A2, H4C5, CYB5R2
